Paper: PMC13736670 (part 1 of 2)
Gene lists read by software from the paper's tables and supplementary files (Rummagene). Names were converted to human gene symbols, whatever the organism studied; row order is not kept.

Column: 41598_2026_64158_MOESM2_ESM.xlsx-Fig_5E_-_Upstream_Regulators-Upstream_Regulator
Genes (983): ABCA1 ABCA4 ABCC9 ACADS ACE ACLY ACOX1 ACVR1 ACVRL1 ADAM10 ADAM12 ADAM17 ADAMTS12 ADAMTS5 ADAR ADCYAP1 ADGRG1 ADH5 ADIPOQ ADIPOR1 ADM ADORA2A AFF4 AGAP2 AGL AGMAT AGO4 AGT AGTRAP AHR AK1 AKR1C1 AKT1 AKT3 ALDH1A2 ALDH1A3 ALDH2 ALDOA ALDOB ALKBH5 AMD1 ANGPT2 ANXA1 AP1M1 APC APLN APOA1 APOC3 APOE APP AQP1 AR ARFGEF2 ARFRP1 ARG1 ARID1A ARNT ARNT2 ASAH1 ASH2L ASPN ASPNAT ASXL1 ASXL2 ATF3 ATF4 ATF6 ATF6B ATG2B ATG5 ATG7 ATIC ATM ATOX1 ATP2A1 ATP2A2 ATP2B2 ATP5F1B ATP5IF1 ATP6V0A1 ATP6V1A ATP7B AZGP1 BACE1 BACH1 BAG1 BAG2 BAG3 BAP1 BARX2 BAX BBS2 BDNF BHLHE40 BHMT BID BMP1 BMPR2 BPNT1 BRAF BRCA1 BRD2 BRD4 BSCL2 C1QA C1QTNF2 CA4 CA9 CACNA1C CALB1 CALCA CALR CAMSAP1 CASQ1 CAV1 CBS CCDC134 CCKBR CCL5 CCN2 CCN5 CCNC CCND1 CCR2 CCT3 CD28 CD300LF CD36 CD38 CD40 CD44 CDC42 CDC42BPB CDCA8 CDH1 CDH13 CDK4 CDK5RAP3 CDKN1A CDKN1B CDKN2B CEBPA CEBPB CELA1 CENPN CEP250 CETP CFB CFHR3 CFL1 CHD8 CHEK2 CHGA CHKB CHTOP CHUK CIDEC CIP2A CISD1 CKAP2L CLCN5 CLDN7 CLEC11A CLIC1 CLK3 CLPB CLPP CMKLR1 CMTM3 CNGA3 CNGB3 CNPY2 CNR1 CNTF COL10A1 COL11A1 COL1A2 COL4A1 COL4A5 COL5A1 COLGALT2 COLQ COMMD1 COMP COMT COPS5 COPS6 COPS7B COXFA4 CPA1 CPT1A CPT1B CREB1 CREB3 CREB3L3 CRTC2 CSF1 CSF3 CSRP2 CST5 CTNNA1 CTNNB1 CTSA CTSH CUEDC2 CUL4B CX3CL1 CXCR4 CXXC4 CYB561A3 CYP11B2 CYP26A1 CYP26B1 CYP7B1 CYTH1 CYTH3 DARS2 DCBLD1 DCX DDAH1 DDX17 DDX25 DGKE DGUOK DMD DNAJA4 DNAJB6 DNAJC3 DNMT1 DOCK2 DOHH DRC2 DSPP DYRK1B DYSF E2F1 E2F4 ECD EDEM1 EDN1 EFEMP1 EGF EGFR EGR3 EHD2 EHD4 EIF2A EIF2B2 EIF4G2 EIF6 ELAVL1 ELF4 ENKUR ENO1 ENTPD5 ENTR1 EP300 EPAS1 EPB41 EPB42 EPC1 EPN3 EPO ERAP1 ERBB2 ERBB3 ERBB4 ERCC3 ERCC6 ERN1 ERN2 ESR1 ESR2 ESRRA ESRRG ETV5 ETV7 F2 F3 FABP4 FAF2 FAM117B FAM120B FAM3A FAM3B FAP FAR1 FAS FASN FBXW7 FDFT1 FGF10 FGF16 FGF19 FGF2 FGF21 FGFR1 FGFR3 FGL1 FHL2 FHOD1 FIBP FICD FILIP1 FKBP5 FKRP FLCN FLNA FLT1 FMR1 FN1 FOLR1 FOS FOXA1 FOXA2 FOXO1 FOXO3 FREY1 FST FUS FXN G6PD GABARAP GABARAPL1 GABARAPL2 GADD45G GALC GAPDH GAST GATA4 GATA6 GBX2 GCG GCK GCLM GDNF GFRAL GIMAP5 GLB1 GLI1 GMFB GNA12 GNA15 GNG13 GNG7 GNRH2 GPR151 GPR174 GPR180 GRIN1 GRIN2A GRN GSR GSTO1 GTF2I GUCY1B1 GZMK H1-1 H1-6 H6PD HADH HAO1 HAVCR2 HAX1 HBP1 HDAC3 HDAC5 HEPH HES3 HEXIM1 HFE HIBCH HIF1A HINT2 HLCS HMGA1 HMGB2 HMGN3 HMGXB4 HMOX1 HMOX2 HNF1A HNF1B HNF4A HNF4G HNRNPF HNRNPK HOXA10 HOXA9 HP HPRT1 HPS1 HRAS HRH3 HSD11B1 HSF1 HSF2 HSP90B1 HSPA5 HSPB7 HSPB8 HSPD1 HTATIP2 HTT HUWE1 ICMT IDH1 IDH2 IFI30 IFNA2 IFNB1 IFNG IFT88 IGF1 IGF1R IGF2 IGF2BP1 IKBKB IKBKE IKBKG IL10RA IL13 IL15 IL17A IL1A IL1B IL2 IL20 IL3 IL33 IL4 IL5 IL6 IL9 ILF3 INHBE INPP5D INS INSIG1 INSIG2 INSL5 INSR IPMK IPO9 IREB2 ITGA3 ITGA6 ITGB1 ITGB4 ITPRID2 JARID2 JUN KAT2A KAT2B KAT5 KCNJ2 KCNK9 KDELR1 KDM1A KDM3B KDM4B KDM6A KDM8 KIF22 KIF26B KIF3A KITLG KLF11 KLF15 KLF3 KLF6 KPNA1 KPNA2 KRAS KRT19 KRT5 LAMP2 LARP1 LCK LCN2 LDB1 LDHA LDHB LDLR LEP LEPR LGALS3 LGALS9B LIMS2 LIPA LIPE LIPT1 LMNB1 LMO2 LONP1 LPL LRP1 LRRK2 LSM1 MACF1 MACROH2A1 MAF1 MAFA MAFB MANF MAP2 MAP2K1 MAP3K12 MAP3K8 MAP4K4 MAPK1 MAPKAPK3 MAPT MAT1A MAX MBTPS1 MCM6 MCOLN1 MDK MDM4 ME1 MECOM MECP2 MED1 MED13 MED30 MEMO1 MET METTL5 MFN1 MFN2 MGA MGLL MIA2 MICU1 MIMS1 MINDY2 MKNK1 MLXIPL MMP11 MMP12 MNT MOAP1 MPG MRTFA MRTFB MSN MTDH MTOR MTTP MXD1 MYC MYCN MYF6 MYH3 MYL2 MYO1B MYO5A MYOC MYOD1 NAE1 NAMPT NANOG NBAS NCAM1 NCAPG NCEH1 NCF1 NCOA1 NCOA2 NCOA4 NCOR1 NCOR2 NDUFAF3 NEIL2 NEU3 NEUROG1 NFAT5 NFATC4 NFE2L2 NFIC NFKB1 NFKBIA NFS1 NFU1 NFYA NIBAN2 NID1 NLRC5 NOLC1 NOS2 NOS3 NOSTRIN NOTCH1 NOTCH3 NPC1 NPVF NQO1 NR0B2 NR1D2 NR1H4 NR1I2 NR1I3 NR3C1 NR3C2 NR4A1 NRG1 NRIP1 NSUN6 NTF4 NTN1 NTRK1 NUDC NUS1 OGA OMA1 OPA1 ORAI1 OSM OVOL2 OXGR1 P2RX7 P2RY6 P4HB PACS1 PACS2 PAFAH2 PALMD PANK4 PAX3 PBK PCMT1 PCNT PCSK9 PDCD10 PDCL PDE8A PDIA6 PDK4 PDX1 PEBP1 PEMT PER1 PEX5 PFKFB4 PGR PHIP PHYH PI4KB PIK3C3 PIK3CD PILRA PIM1 PITPNB PIWIL1 PJA1 PKM PLA2R1 PLGRKT PLN PML PNPLA2 PNPLA3 POR POU2F1 PPA2 PPARA PPARD PPARG PPARGC1A PPARGC1B PPP1R1A PPP2CA PRDM16 PRDX3 PRDX6 PRKAA1 PRKAA2 PRKAG3 PRKN PRL PRMT5 PRNP PROC PROM1 PRRC2B PRSS1 PSEN1 PSMD10 PSME3 PSMG1 PSMG4 PTEN PTGES PTGS2 PTH PTP4A1 PTP4A2 PTPRR PUS10 QKI RAB11A RAB11FIP4 RAB2A RAB7B RAC2 RAF1 RANBP3L RASAL3 RASGRP4 RB1 RBM20 RBM39 RBM5 RBMS1 RBMX RBPJ RC3H1 RCAN1 RCE1 RCN3 RECQL RECQL4 REL RELA RET RETN RETREG1 RFX5 RFXANK RGR RGS2 RHBDD3 RHEB RHO RHOA RHOJ RICTOR RIGI RING1 RNASEH1 RNASEH2B RNF10 ROR2 RORA RORC RPRD1A RPTOR RRAD RRAS2 RTN4 RXRA RXRG RYR1 RYR3 S100A1 S100A10 S100A9 S100P SACK1A SALL4 SAMD1 SCAP SDF4 SEC63 SEL1L SELENOI SELENOS SELP SERPINA12 SERTAD2 SET SETD2 SF3B1 SFTPB SFTPC SGF29 SGPP2 SHMT2 SIAH1 SIAH2 SIDT2 SIK3 SIM1 SIRT1 SIRT3 SIRT6 SIRT7 SIX1 SIX2 SKIC2 SLC13A1 SLC15A4 SLC1A5 SLC22A5 SLC26A1 SLC26A8 SLC27A2 SLC2A3 SLC2A4 SLC2A5 SLC39A9 SLC40A1 SLC4A3 SLC4A5 SLC5A10 SLC5A2 SLC5A5 SLCO1C1 SMAD3 SMARCA4 SMARCAL1 SMARCB1 SMTNL1 SMYD1 SMYD3 SNAI1 SNCA SNRPA SOAT1 SOD1 SOD2 SORL1 SOST SOX17 SP1 SP3 SPG21 SPNS2 SPOP SPP1 SPRING1 SPRYD7 SRA1 SRC SREBF1 SREBF2 SRF SRXN1 SSPN ST6GALNAC2 STAT3 STAT5A STAT5B STAT6 STING1 STK11 STS STXBP3 SUCNR1 SULT1C2 SYNPO SYT11 SYVN1 TAF1D TAFAZZIN TBC1D1 TBC1D4 TBP TCF3 TCF4 TCF7 TCF7L1 TCF7L2 TCOF1 TCTN1 TEAD1 TEK TFAM TFE3 TFEB TFRC TGFB1 TGFB2 TGFBR2 TGIF1 TGIF2 TH THAP11 THBS2 THBS4 THEM6 THRB TIA1 TIAM1 TJP1 TJP2 TLE3 TLN1 TLN2 TMEM43 TMT1B TMX2 TNF TOR1A TOR1AIP1 TOR2A TP53 TP63 TP73 TRAFD1 TRAIP TRAP1 TRAPPC1 TREM2 TREX1 TRIM2 TRIM21 TRIM24 TRIM56 TRPC4AP TSC1 TSC2 TUBA1A TUBB1 TUBB3 TWF2 TXNDC5 TXNIP TXNRD1 TYSND1 UACA UBA1 UBA5 UBAC2 UBR2 UCHL1 UCN3 UCP1 UCP2 UCP3 UFC1 UPP1 UQCC3 USE1 USF1 USF2 USP1 USP12 USP14 USP21 USP47 USP8 VARS1 VAV3 VCAN VCP VDR VEGFA VEGFB VHL VIRMA VLDLR VPS72 WAC WDFY2 WFS1 WNT3A WNT5A WRN WT1 XBP1 XRN2 YAP1 YES1 YIPF6 YTHDC1 YTHDF1 YWHAG YY1 ZAP70 ZBTB16 ZBTB20 ZBTB7A ZC3H13 ZEB1 ZFHX3 ZHX2 ZNF106 ZNF202 ZNF224 ZNF282 ZNF398

Column: 41598_2026_64158_MOESM3_ESM.xlsx-Fig_4E_-_Upstream_Regulators-Upstream_Regulator
Genes (1072): ABCA1 ABCA4 ABCB6 ABCC8 ABHD6 ABL2 ABLIM1 ABLIM2 ABLIM3 ABR ABRA ACACA ACACB ACADS ACAT1 ACE ACKR3 ACLY ACOT8 ACOX1 ACSM3 ACTG1 ACVRL1 ADAM10 ADAM12 ADAM17 ADAMTS12 ADH1B ADIPOQ ADIPOR1 ADRB2 AFAP1L1 AGER AGL AGMAT AGPAT2 AGT AGTR1 AGTR2 AHR AK1 AKR1B1 AKT1 ALB ALDH1A2 ALDH2 ALKBH5 ALOXE3 ALYREF ANGPT2 ANGPTL3 ANKRD27 ANP32E ANXA2 ANXA7 APC APLN APOA1 APOA2 APOB APOE APP AR ARFRP1 ARG1 ARHGEF25 ARHGEF3 ARID1A ARID5B ARNT2 ARRDC3 ASAH1 ASXL2 ATF3 ATF4 ATF6 ATG2B ATG5 ATG7 ATIC ATM ATP2A1 ATP2A2 ATP5F1B ATP5IF1 ATP6AP2 ATP7B AZGP1 B4GALNT1 BACE1 BAG3 BBS2 BBS4 BCKDHA BDNF BHLHE40 BHMT BIRC5 BLK BMAL1 BMP1 BMP10 BMP2 BMP7 BMPR2 BPNT1 BRD7 BRD8 BSCL2 BTC BTG2 C1QA C1QL3 C1QTNF1 C1QTNF2 C1QTNF6 C2 C3 C3AR1 C4B C5 C5AR1 CA1 CA4 CACNA1C CALCA CAMKK2 CAMP CAMSAP1 CAND1 CAPN3 CARHSP1 CARM1 CAT CAV1 CAV2 CAVIN1 CBFA2T3 CBFB CCDC3 CCL5 CCM2 CCN1 CCN2 CCN5 CCNC CCR2 CD276 CD28 CD36 CD38 CD44 CDH1 CDK6 CDKL3 CDKN2B CEBPA CEBPB CEBPD CES1 CETP CFB CFD CFH CFHR3 CFI CFTR CGA CHCHD5 CHLSN CHUK CIDEC CISD1 CLEC11A CLIC1 CLIC4 CLOCK CLPP CLSTN3 CLU CMKLR1 CMTM3 CNPY2 CNR1 CNTF COL12A1 COL18A1 COL2A1 COL3A1 COL4A3 COL4A5 COL5A1 COL6A1 COL7A1 COL9A1 COLGALT2 COLQ COP1 COX6A2 CPT1A CPT1B CPT1C CR1L CREBBP CRTC2 CSF3 CST5 CSTF2 CTF1 CTNNB1 CTSH CUL4B CXCR2 CYP27A1 CYP7A1 CYP7B1 DAG1 DAXX DBT DDX21 DDX24 DDX3X DGUOK DIO3 DNM1L DNMT1 DNMT3A DNMT3B DOCK2 DOCK5 DOHH DPP4 DRD2 DSG3 DYSF E2F1 EBF1 EDN1 EFEMP1 EGF EGFR EGLN3 EGR1 EGR2 EGR3 EHD2 EHHADH EHMT1 EHMT2 EID1 EID2 EIF2AK4 EIF2B2 EIF2B5 EIF6 ELAVL1 ELF3 ELOVL3 ELOVL5 EMP2 ENDOG ENPP2 ENTR1 EP300 EPAS1 EPB41 EPC1 EPN3 EPO EPRS1 ERBB2 ERBB3 ERN1 ESR1 ESR2 ESRRA ETV5 EXT1 F2 F2R F3 FABP1 FABP4 FABP5 FADS2 FAF2 FAM117B FAM120A FAM120B FAM3B FAM3C FANCD2 FAP FAR1 FARP2 FAS FASN FBN1 FBXO32 FBXW7 FERMT2 FEV FFAR1 FGF1 FGF10 FGF16 FGF19 FGF2 FGF21 FGFR4 FHL2 FHOD1 FICD FKBP4 FKBP5 FKRP FLT1 FMR1 FN1 FOLR1 FOS FOXA1 FOXA2 FOXC2 FOXE3 FOXF2 FOXM1 FOXO1 FOXO3 FOXO4 FOXS1 FREY1 FSCN1 FST FSTL1 FTO FUS FUT8 G3BP2 G6PD GADD45G GAL3ST1 GATA2 GATA6 GBP2 GCG GCK GCLM GDNF GFRAL GH1 GHRL GIP GLS GNA12 GNB1 GNG13 GNG7 GORASP2 GPD1 GPI GPR180 GPR39 GPR55 GPRC6A GPX1 GPX4 GPX5 GRIN1 GRIN2A GRN GSR GSTT1 GTF2I GUCY1B1 GYS2 GZMK H2AX H2AZ1 HADHA HAND1 HDAC1 HDAC5 HFE HIBCH HIF1A HILPDA HINT2 HMG20A HMGA1 HMGB2 HMGN1 HMGN3 HMOX1 HMOX2 HNF1A HNF1B HNF4A HNRNPC HNRNPK HNRNPU HOXA10 HOXB8 HOXD13 HOXD3 HP HPGD HPN HRAS HRH3 HSD11B1 HSD17B13 HSD17B4 HSF1 HSF2 HSP90AA1 HSP90B1 HSPA5 HSPB8 HSPD1 HTT HUWE1 HVCN1 IBSP ICMT ID1 IDH1 IFI16 IFNG IFNGR1 IFT88 IGF1 IGF1R IGF2 IGF2BP1 IGHMBP2 IKBKB IKBKE IKBKG IKZF3 IL10RA IL11 IL13 IL15 IL1A IL1B IL1R1 IL2 IL20 IL21R IL22 IL3 IL33 IL4 IL6 IL6ST IL9 INHBE INPP5D INS INSIG1 INSIG2 INSR IRF2BP2 IRF4 IRS1 IRS2 ITGA1 ITGA11 ITGAM ITGB1 ITIH1 ITIH2 ITPR3 ITPRID2 JAG1 JAG2 JAK2 JUN JUNB JUND KAT2B KAT5 KAT8 KCNIP3 KCNK9 KDM1A KDM3B KDM6A KDM8 KIF3A KIFC3 KISS1 KITLG KL KLF11 KLF15 KLF3 KLF4 KLHL42 KNG1 KPNA1 KRAS LACTB LAMA4 LAMB2 LAMP2 LAMTOR1 LARP1 LCAT LCN2 LDB1 LDHA LDHB LDLR LEF1 LEP LEPR LGALS3 LIF LILRB1 LILRB2 LIN28A LIN28B LIPA LIPC LIPE LIPG LMNA LMNB1 LMO2 LONP1 LPCAT3 LPIN1 LPL LPXN LRP8 LRRC8C LTBP2 LTBR MACC1 MACROH2A1 MAF1 MAFA MAFB MAP2K1 MAP2K5 MAP2K7 MAP3K12 MAP3K14 MAP3K4 MAP4K3 MAP4K4 MAPK1 MAPK11 MAPK14 MAPK3 MAPK6 MAPK7 MAPK8 MAPK9 MAPT MARK4 MAT1A MAZ MBD1 MBD2 MBOAT7 MBTPS1 MBTPS2 MC4R MDC1 MECOM MECP2 MED1 MED13 MED20 MEDAG MEF2B MEF2D MET METTL5 MEX3A MFN2 MGLL MGP MIEF2 MIF MIMS1 MKKS MKNK1 MLX MLXIPL MMP11 MMP12 MNT MRTFA MRTFB MSH2 MSI2 MT2A MTCL1 MTDH MTOR MYC MYCL MYCN MYD88 MYF6 MYH3 MYL2 MYO5A MYOC NAMPT NBN NCAM1 NCF1 NCOA1 NCOA2 NCOA6 NCOR1 NCOR2 NDRG2 NDST2 NDUFS1 NEDD4 NEIL2 NEUROG1 NEUROG3 NFATC4 NFE2L1 NFE2L2 NFE2L3 NFIC NFIL3 NFIX NFKBIA NFU1 NFYA NFYB NGEF NGF NKX2-1 NLRP3 NLRX1 NNMT NONO NOS2 NOS3 NOSTRIN NOTCH1 NOTCH3 NOX4 NR0B1 NR0B2 NR1D1 NR1D2 NR1H2 NR1H3 NR1H4 NR1I2 NR1I3 NR2C2 NR2F1 NR2F2 NR3C1 NR3C2 NR4A1 NR5A2 NRAS NRF1 NRG1 NRG4 NRIP1 NRP1 NSRP1 NSUN6 NTRK1 OGA OGDHL OGT OLFM2 OMA1 ONECUT1 OR10J5 ORAI1 OSBPL8 OSM OXGR1 OXT OXTR P2RY6 P4HB PABPC1 PAFAH1B1 PAFAH2 PARP2 PAX3 PAX4 PBRM1 PCSK9 PDCD10 PDCL PDE4A PDE6B PDIA6 PDX1 PEAR1 PEBP1 PELP1 PER3 PEX5 PHACTR1 PHYH PIAS1 PIK3C3 PIK3CD PIM1 PIMREG PKD1 PKIA PKM PKN1 PLA2G2A PLA2G4A PLA2G4D PLA2R1 PLAA PLAAT3 PLG PLGRKT PLIN1 PLIN2 PLIN5 PLN PLPP3 PML PNPLA2 POLG POR POU2AF1 POU2F1 PPARA PPARD PPARG PPARGC1A PPARGC1B PPP1R3A PPP2R5E PPP3CA PPP5C PRDM16 PRDX3 PRDX6 PREX1 PRKAA1 PRKAA2 PRKAG3 PRKCA PRKCZ PRKDC PRKG1 PRKN PRL PRMT1 PRMT5 PRNP PROC PRPF19 PRR13 PSEN1 PSMB11 PSMC3IP PSMD7 PSME3 PTEN PTGES PTGR2 PTGS2 PTH PTHLH PTN PTP4A1 PTPN3 QKI RAB2A RAC1 RAC2 RAF1 RANBP2 RAPGEF3 RAPGEF4 RARA RARRES2 RASAL3 RASGRP4 RASSF1 RBFOX1 RBM17 RBM20 RBM39 RBM47 RBM5 RBMS1 RBP3 RCE1 RCN3 RECQL RECQL4 RELA RELB RETN RETSAT RGCC RGMA RGS2 RHBDD3 RHEB RHO RHOA RHOJ RHOU RICTOR RIPK2 RIPOR3 RNASEH1 RNF10 RNF139 RORA RORC RPS19 RRAS RRAS2 RRM2 RTN4 RXRA RXRB RXRG RYR1 RYR2 RYR3 S100A10 S100A16 S1PR4 SACK1A SALL4 SAMD1 SAMD8 SAR1B SCAP SCARB1 SCD SCGB1A1 SCIN SCLY SCP2 SECISBP2 SELENOI SELENOP SELENOS SELP SEMA7A SEPHS1 SERPINA6 SERPINC1 SERPINE1 SERTAD2 SETD2 SETD3 SFRP1 SFTPC SGMS2 SH2D1A SH3GL1 SHBG SIAH1 SIAH2 SIK1 SIK3 SIM1 SIRT1 SIRT2 SIRT6 SIX1 SLC13A1 SLC13A5 SLC16A2 SLC25A10 SLC25A13 SLC25A47 SLC26A1 SLC26A8 SLC2A1 SLC2A10 SLC2A11 SLC2A5 SLC35D3 SLC39A14 SLC40A1 SLC4A3 SLC5A10 SLC5A2 SLCO1C1 SMAD3 SMAD7 SMARCA4 SMARCAL1 SMARCB1 SMYD1 SNAI1 SNAI2 SNCA SOCS2 SOD1 SOD2 SORL1 SOST SOX10 SOX5 SP1 SP3 SPEN SPG21 SPHK2 SPNS2 SPP1 SPRING1 SPRY4 SPRYD7 SQSTM1 SRA1 SRC SRD5A1 SREBF1 SREBF2 SRF SRSF1 SRSF6 SRXN1 SSH1 ST6GAL1 ST6GALNAC2 ST8SIA1 STAR STAT1 STAT3 STAT5B STAT6 STEAP3 STIM1 STK11 STK24 STK40 STS STUB1 STX7 SUCNR1 SUMO1 SUMO2 SUMO3 SYT11 SYVN1 TAF4 TAF7 TAFAZZIN TAOK2 TBC1D1 TBC1D4 TCF3 TCF7 TEAD1 TEAD4 TET2 TFAP2A TFE3 TFEB TFEC TFRC TG TGFB1 TGFB2 TGFBR2 TGIF1 TGIF2 TGM2 THBS1 THBS4 THEM6 THRA THRB THRSP TLE3 TMEM43 TMT1A TMT1B TMX2 TNF TNFAIP6 TNFSF15 TOP2B TOR2A TP53 TP63 TP73 TRAFD1 TRAP1 TRAPPC1 TREX1 TRH TRIB3 TRIM2 TRIM21 TRIM24 TRIM31 TRIM38 TRIM72 TRNAU1AP TRPV4 TSC2 TSHR TTC8 TUBB3 TWIST1 TWIST2 TXN TXNIP TXNRD1 TYSND1 UBA1 UBQLN2 UCP1 UCP2 USF1 USF2 USP14 USP2 USP22 USP8 VARS1 VAV3 VCAN VCP VDR VEGFA VEGFB VHL VLDLR WDR73 WNT3A WNT5B WRN WT1 WTAP WWTR1 XBP1 XRCC5 XRCC6 XRN2 YAP1 YIPF6 YTHDC1 ZBED1 ZBTB20 ZBTB22 ZC3H11A ZDHHC3 ZDHHC8 ZEB1 ZFHX3 ZNF106 ZNF202 ZNF513

Column: 41598_2026_64158_MOESM4_ESM.xlsx-Fig_3E_-_Upstream_Regulators-Upstream_Regulator
Genes (1418): AACS ABCA1 ABCA3 ABCC6 ABCC8 ABCG2 ABL2 ACADM ACADS ACAT1 ACE ACHE ACLY ACOT12 ACOT8 ACOX1 ACSL4 ACSM3 ACTR2 ACVRL1 ADAM10 ADAM17 ADAMTS5 ADAR ADCYAP1 ADGRG1 ADH1B ADH5 ADIPOQ ADIPOR1 ADORA2A ADRA1D ADRB2 ADRM1 AFDN AFF4 AGMAT AGPAT2 AGRP AGT AGTR1 AGTRAP AHR AIM2 AK1 AKT1 AKT3 ALB ALDH1A2 ALDH2 ALDOB ALDOC ALKBH5 ANGPT2 ANKRD27 ANTXR2 ANXA1 ANXA2 ANXA9 AP1M1 APAF1 APC APC2 API5 APLN APOA1 APOA2 APOB APOE APP AQP1 AQP9 AR ARFIP2 ARFRP1 ARG1 ARID1A ARL6IP1 ARNT ARNT2 ASPNAT ASXL1 ASXL2 ATF3 ATF4 ATF6 ATG2B ATG5 ATG7 ATIC ATM ATOX1 ATP2A1 ATP2B2 ATP5F1B ATP5IF1 ATP6V0A1 ATP6V1A ATP6V1B1 ATP6V1B2 ATP6V1C2 ATP7B ATXN2 AURKA AZGP1 BACE1 BAG3 BAP1 BAX BBS2 BBS4 BCL2L1 BCL3 BCO1 BCOR BDNF BHLHE40 BID BIRC5 BLACAT1 BMAL1 BMP2 BMP7 BMPR2 BRAF BRCA1 BRD4 BSCL2 BTG2 BUD31 C1QA C1QBP C2 C3 CA1 CA4 CA9 CACNA1C CADM2 CALCA CAPN2 CAPZA1 CARHSP1 CARM1 CASQ1 CAT CAV1 CCDC12 CCDC134 CCKBR CCN2 CCN4 CCN5 CCN6 CCNC CCND1 CCR2 CD274 CD276 CD28 CD2AP CD300LF CD36 CD38 CD40 CD40LG CD44 CDC42 CDC42BPB CDC73 CDCA3 CDH1 CDH13 CDK4 CDK6 CDK9 CDKL3 CDKN1A CDKN1B CDKN2A CDKN2B CEBPA CEBPB CEBPD CELA1 CELF1 CENPN CES1 CETP CFB CFL1 CFTR CGA CHCHD10 CHCHD3 CHD1L CHD8 CHEK2 CHGA CHI3L1 CHKB CIAO1 CIAO2B CIDEC CIITA CIP2A CISD1 CKAP2L CLCA2 CLCF1 CLCN5 CLDN1 CLDN19 CLDN7 CLEC11A CLIC1 CLOCK CLPB CLPP CLU CLUH CMKLR1 CMTM3 CNBP CNGA3 CNGB3 CNP CNPY2 CNR1 CNTF COL10A1 COL11A1 COL12A1 COL18A1 COL3A1 COL4A3 COL4A5 COL5A1 COL9A1 COLQ COMMD1 COMP COMT COPS5 COX6A2 COXFA4 CPA1 CPE CPT1A CPT1B CPT1C CRBN CREB1 CREB3 CREB3L1 CREB3L2 CREB3L3 CRISP3 CRP CRTC1 CRTC2 CRTC3 CSDE1 CSF1 CSF3 CSN2 CST5 CTBP2 CTDNEP1 CTHRC1 CTNNB1 CTNND1 CTNS CTSH CTSK CUL4B CX3CL1 CXCL12 CXCL8 CXCR2 CXCR4 CYB561A3 CYP19A1 CYP1A1 CYP1B1 CYP27A1 CYP7B1 CYTH1 CYTH3 DAG1 DBP DCAF13 DCBLD1 DCDC2 DCX DDIT3 DDX17 DDX18 DDX21 DDX24 DDX25 DDX3X DDX5 DELE1 DGUOK DHCR24 DHX9 DKC1 DMD DNAJA4 DNAJB11 DNAJB6 DNAJC3 DNMT1 DNMT3A DOCK1 DOCK2 DPP3 DPYSL2 DRC2 DRP2 DSP DUSP4 DUSP8 DVL3 DYRK1B DYSF E2F1 E2F4 EAF1 EBF1 ECD EDN1 EDN3 EDNRB EEF1A1 EEF1G EEF2K EFEMP1 EGF EGFR EGR2 EGR3 EHD1 EHD2 EHD4 EHMT2 EIF2AK3 EIF2B2 EIF2B5 EIF3M EIF5A2 EIF6 ELANE ELAVL1 ELF3 ELF4 ELOC ENC1 ENO1 ENPP2 ENTR1 EP300 EP400 EPAS1 EPN3 EPO ERBB2 ERBB3 ERCC2 ERCC4 ERG ERN1 ESR1 ESR2 ESRRA ESRRG ETF1 ETNPPL ETS1 ETV4 ETV5 EXOSC10 EXT1 F2 F2R F3 FAAH FABP4 FADS2 FAF2 FAIM2 FAM117B FAM120B FAM3B FAN1 FANCD2 FAR1 FARP2 FAS FASN FBXL16 FBXO32 FBXW7 FDFT1 FDX1 FGF1 FGF10 FGF16 FGF19 FGF2 FGF21 FGF8 FGF9 FGFR1 FGFR2 FGFR3 FGFR4 FH FHIT FHL2 FHOD1 FIBP FICD FKBP5 FKRP FLCN FLNA FLT1 FLT3LG FMR1 FN1 FNDC5 FOLR1 FOS FOXA1 FOXA2 FOXA3 FOXC2 FOXF2 FOXK2 FOXM1 FOXO1 FOXO3 FOXO4 FOXP3 FOXP4 FOXS1 FRAT1 FRAT2 FREY1 FSCN1 FST FSTL1 FTO FUS FZD4 FZD8 G6PC1 G6PD GABARAP GABARAPL1 GABARAPL2 GADD45G GAL3ST1 GALC GALNT6 GAPDH GAST GATA1 GATA6 GATAD2B GBP2 GCG GCK GDNF GFPT2 GFRAL GGPS1 GIMAP5 GLA GLB1 GLI1 GNA12 GNA14 GNA15 GNRH2 GP1BB GP9 GPAT4 GPC2 GPD1 GPI GPR141 GPR151 GPR174 GPR180 GPRC6A GPX4 GPX5 GRIN1 GRIN2A GRN GSKIP GSR GSTZ1 GTF2I GUCY1B1 GZMK H1-1 H1-2 H1-6 H2AX H2BC21 HADHA HAVCR1 HAX1 HBP1 HDAC1 HDAC3 HDAC5 HDAC8 HDGF HECTD2 HELLS HES3 HEXIM1 HFE HIBCH HIC1 HIF1A HILPDA HINT2 HIVEP3 HKDC1 HMGA1 HMGB2 HMGCS1 HMGN3 HMGN5 HMMR HMOX1 HMOX2 HNF1A HNF1B HNF4A HNF4G HNRNPA1 HNRNPA2B1 HNRNPAB HNRNPH1 HNRNPK HOXA10 HOXA9 HOXC8 HP HPN HPS1 HRAS HRH3 HSD11B1 HSF1 HSF2 HSP90B1 HSPA4 HSPA5 HSPA9 HSPB7 HSPB8 HSPD1 HTR1A HTT HUWE1 HVCN1 ICMT ID1 IDH1 IDH2 IFI30 IFITM3 IFNA2 IFNG IFNGR1 IFT88 IGF1 IGF1R IGF2BP1 IGFBP5 IKBKB IKBKE IKBKG IL10RA IL11 IL13 IL15 IL17A IL1A IL1B IL2 IL20 IL23A IL27 IL3 IL32 IL33 IL4 IL5 IL6 IL9 ILF3 ILK INHBE INPP5D INS INSIG1 INSIG2 INSL5 INSR IPMK IPO9 IQGAP1 IQGAP3 IRF1 IRF2 IRF4 IRS1 ITGA6 ITGAV ITGB1 ITGB3 ITIH1 ITIH2 ITPR3 JAK2 JPH1 JUN JUNB KAT2A KAT2B KAT5 KAT7 KCNE3 KDELR1 KDM1A KDM4B KDM5B KDM6A KDM8 KDR KHDRBS2 KIF15 KIF22 KIF23 KIF3A KIT KITLG KL KLF11 KLF15 KLF17 KLF3 KLF4 KLF6 KLF7 KLHL42 KMT2D KNG1 KPNA1 KPNA2 KRAS KRT5 L1CAM LAMA4 LAMC1 LAMP2 LAMTOR5 LARP1 LARS1 LASP1 LCK LCN2 LDB1 LDHA LDHB LDLR LEP LEPR LGALS3 LGR4 LGR5 LIMS1 LIN7C LIPA LIPC LIPE LMNA LMNB1 LMO2 LONP1 LOX LOXL2 LPIN1 LPL LRP1 LRP2 LRRC59 LRRK2 LSM10 LTBP2 LYN LYPLA1 MACC1 MACROH2A1 MAFA MAFB MAFF MAL2 MANF MAP2 MAP2K1 MAP2K7 MAP3K12 MAP3K8 MAP4K3 MAP4K4 MAPK1 MAPK14 MAPK9 MAPKAPK3 MAPT MARK4 MASTL MAT1A MAX MBD2 MBTPS1 MCAM MCL1 MCOLN1 MDM4 MECOM MECP2 MED1 MED13 MED30 MEDAG MEF2D MELK MEMO1 MEN1 MET METTL1 METTL14 METTL16 MEX3A MFN1 MFN2 MGLL MIA MIA2 MIMS1 MINDY2 MITF MKKS MKNK1 MLXIPL MMP11 MMP12 MMP14 MMP3 MMP9 MNT MOAP1 MOGAT1 MPG MRAS MRTFA MRTFB MTBP MTCL1 MTDH MTO1 MTOR MTTP MUC1 MVD MXD1 MYB MYBL2 MYC MYCL MYCN MYH3 MYL2 MYO1B MYO1C MYO5A MYOC NAE1 NAMPT NBR1 NCAM1 NCAPG NCEH1 NCK1 NCK2 NCOA1 NCOA2 NCOA5 NCOA6 NCOR1 NCOR2 NDRG1 NDRG2 NDRG3 NDUFAF3 NDUFS1 NEU3 NEUROG1 NF1 NFATC4 NFE2L1 NFE2L2 NFE2L3 NFIC NFKB1 NFKBIA NFU1 NFYA NFYB NHERF1 NIBAN2 NKD1 NKX2-1 NLRP12 NLRX1 NME1 NNMT NOLC1 NOS2 NOS3 NOTCH1 NOTCH3 NOX4 NPAS2 NPC1 NPR1 NR0B2 NR1H2 NR1H4 NR1I2 NR1I3 NR2F1 NR3C1 NR3C2 NR4A1 NR4A3 NRAS NRF1 NRG1 NRIP1 NRP1 NRP2 NSG1 NSRP1 NTF4 NTRK1 NUDC NUDT1 OGA OGG1 OGT ONECUT1 OPRM1 ORAI1 OSBPL8 OSM OVOL2 OXGR1 OXT P2RX7 P2RY6 P4HB PACC1 PACS1 PACS2 PAFAH2 PAK1 PAK4 PALMD PANX1 PAX3 PAX4 PAX5 PAX7 PAXIP1 PBK PCBP1 PCBP2 PCDH20 PCDH7 PCGF2 PCK1 PCMT1 PCNA PCNT PCSK9 PCTP PDCD10 PDCD4 PDE10A PDE6B PDIA6 PDLIM1 PDX1 PEAR1 PEBP1 PEMT PERM1 PEX5 PFDN1 PFDN4 PFN1 PGR PHF6 PHYH PIK3C3 PIK3CD PIK3CG PIK3R1 PIKFYVE PIM1 PINK1 PJA1 PKD1 PKIA PKM PKN1 PKNOX2 PLA2R1 PLAAT3 PLAU PLCD1 PLCG2 PLG PLIN1 PLIN2 PLIN5 PLN PLPP3 PLXDC2 PLXNB1 PLXNB2 PML PMP22 PNP PNPLA2 PNPLA8 POLDIP2 POLG POLR3G POR POU2AF1 POU2F1 PPA2 PPARA PPARD PPARG PPARGC1A PPARGC1B PPP1R1A PPP2CA PPP2R5E PPP3CA PPP5C PRDX3 PRDX6 PRKAA1 PRKAA2 PRKACA PRKAG3 PRKAR1A PRKCA PRKCI PRKDC PRKN PRL PRMT1 PRMT5 PRNP PROC PROKR1 PROM1 PRR11 PRRC2B PRSS1 PRUNE1 PSCA PSEN1 PSMB9 PSMD10 PSMD2 PSME2 PSME3 PTBP1 PTBP3 PTEN PTGER3 PTGES PTGFR PTGR2 PTGS1 PTGS2 PTH PTHLH PTK2 PTK7 PTP4A1 PTP4A3 PTPN6 PTPRA PUM3 PUS10 PYCR1 QKI RAB11FIP1 RAB11FIP4 RAB27A RAB2A RAB4A RAB7A RAB8A RAC1 RAC2 RAD21L1 RAD51 RADIL RAF1 RAMP3 RANBP2 RANBP3L RARA RARB RARRES2 RASGRP4 RB1 RBBP4 RBBP5 RBM14 RBM17 RBM20 RBM39 RBM47 RBM5 RC3H1 RCC1 RCE1 RCN3 RDH16 REL RELA RELB RET RETN RETSAT RFX5 RGR RGS2 RGS20 RHEB RHO RHOA RHOBTB3 RHOJ RHOT1 RHOU RICTOR RLIM RMI2 RND3 RNF10 RNF185 ROCK2 ROR1 ROR2 RORA RORC RPL11 RPL13A RPL9 RPS15 RPS19 RPS4Y1 RPSA RPTOR RRAD RRAS2 RRP1B RTN4 RUBCN RUVBL1 RXRA RXRG RYK RYR1 RYR3 S100A1 S100A10 S100A4 S100P SACK1A SALL4 SAMD1 SAMD9 SAMHD1 SCAI SCAP SCD SCLY SCN1A SDCBP SDF4 SDHB SDR16C5 SEC23B SEC63 SEL1L SELENOI SELENOP SELENOS SELP SENP1 SENP2 SENP3 SEPTIN5 SERPINA1 SERPINC1 SERPINF1 SERPINH1 SERTAD2 SESN2 SETD2 SFRP1 SFRP4 SFTPC SGF29 SGPP2 SH3PXD2B SHC1 SIAH1 SIAH2 SIDT2 SIK3 SIM1 SIRT1 SIRT2 SIRT3 SIRT6 SIRT7 SKA3 SKIC2 SKIL SKP2 SLC12A6 SLC13A1 SLC15A4 SLC16A2 SLC1A5 SLC22A5 SLC25A13 SLC26A1 SLC27A2 SLC2A10 SLC2A11 SLC2A3 SLC2A5 SLC40A1 SLC4A3 SLC4A5 SLC52A1 SLC5A10 SLC5A2 SLC9A1 SLC9A3 SLCO1C1 SMAD2 SMAD3 SMAD4 SMAD7 SMARCA4 SMARCAL1 SMARCB1 SMC1B SMOC2 SMYD1 SMYD3 SNAI1 SNCA SOAT1 SOD1 SOD2 SORCS3 SORL1 SOST SOX10 SOX17 SOX5 SOX6 SP1 SP3 SPARC SPEN SPG21 SPNS2 SPOP SPP1 SPRED2 SPRY2 SPRYD7 SPTBN1 SPZ1 SQSTM1 SRA1 SRC SREBF1 SREBF2 SRF SRGAP1 SRSF1 SRSF2 SSPN SSRP1 ST6GALNAC1 ST6GALNAC2 STAG3 STAT1 STAT3 STAT5A STAT6 STC1 STIM1 STK11 STK26 STK36 STK40 STS STXBP3 SUCNR1 SULT1A1 SULT1C2 SUPT16H SYNCRIP SYNPO SYT11 SYVN1 TAF1D TAF4B TAFAZZIN TBC1D1 TBP TCF3 TCF4 TCOF1 TCTN1 TEAD1 TEX10 TFAM TFAP2A TFAP2C TFE3 TFEB TFRC TGFA TGFB1 TGFB2 TGFBR1 TGFBR2 TGIF2 TH THAP11 THBS2 THBS4 THEM6 THRA THRAP3 THRB TIAM1 TIMELESS TIMP3 TJP1 TJP2 TK1 TLE3 TLR4 TMEM43 TNF TNFAIP6 TNFSF10 TOR1A TOR2A TP53 TP53BP2 TP53INP1 TP63 TP73 TPM1 TRAIP TRAP1 TRAPPC1 TREM2 TREX1 TRIB1 TRIB3 TRIM2 TRIM21 TRIM24 TRIM31 TRIM37 TRIM38 TRIM72 TRIP13 TRMT13 TRNAU1AP TRPC4AP TRPM7 TRRAP TSC1 TSC2 TSHR TTC8 TTPA TUBA1A TUBB1 TUBB3 TUBB4A TUFT1 TWF2 TWIST1 TWIST2 TXN TXNDC5 TXNIP TXNRD1 TYK2 TYRO3 TYSND1 UACA UBA1 UBE2M UBQLN2 UCHL1 UCN3 UCP1 UCP2 UCP3 UPP1 UQCC3 USF1 USF2 USP1 USP12 USP14 USP2 USP22 USP47 USP8 VANGL1 VASP VAV3 VCAN VCP VDR VEGFA VEGFB VHL VIRMA VLDLR VPS26B WASF1 WBP2 WDR4 WIF1 WNT1 WNT10B WNT16 WNT2B WNT3A WNT5A WNT5B WT1 WTAP XBP1 XRCC5 XRCC6 YAP1 YES1 YOD1 YTHDC1 YTHDF1 YWHAG YWHAZ YY1 ZBED3 ZBTB22 ZBTB7A ZBTB7B ZC3H11A ZC3H12A ZDHHC9 ZEB1 ZFHX3 ZNF106 ZNF148 ZNF202 ZNF398 ZNF746 ZNF76 ZYX
